Gene lists read by software from the paper's tables and supplementary files (Rummagene). Names were converted to human gene symbols, whatever the organism studied; row order is not kept.

Genes (17): HLA-DQA1 ICOS HLA-DPB1 CD40 HLA-A TDO2 TNFRSF14 CD226 CD27 KIR2DL4 ICOSLG HAVCR2 HLA-DOA HLA-DMB SIRPA PDCD1LG2 HLA-C
Column: 12916_2026_5128_MOESM2_ESM.pdf-1-CD80_Macrophage_M2

Genes (29): CD274 CD96 CTLA4 HLA-DMA TNFRSF9 CEACAM1 PDCD1LG2 CD27 HLA-DPB1 BTN2A2 HLA-A HAVCR2 SIRPA CD86 HLA-DRB1 TIGIT HLA-DMB ICOS CD226 HLA-DRB5 HLA-DRA TDO2 TNFRSF14 CD40 ICOSLG KIR2DL4 HLA-DQA1 HLA-DOA HLA-DQB1
Column: 12916_2026_5128_MOESM2_ESM.pdf-1-HLA-C

Paper: PMC13741721
